Gene lists read by software from the paper's tables and supplementary files (Rummagene). Names were converted to human gene symbols, whatever the organism studied; row order is not kept.

Genes (17): CCL2, CCL27, CCL5, CCL7, CSF1, CXCL1, CXCL8, CXCL9, HGF, IL16, IL18, IL6, IL7, KITLG, MIF, TNFSF10, VEGFA
Column: mmc3.xlsx-S2_Summary_cis-pQTL-Supplementary_table_S2_Summary_of_cis-pQTL_results_related_to_Figures_1_3; mmc14.xlsx-S13_GX_Instruments-Supplementary_Table_S13_GX_instruments_related_to_STAR_methods

Genes (11): CCL2, CCL27, CCL5, CSF1, CXCL1, CXCL8, CXCL9, IL16, IL18, MIF, TNFSF10
Column: mmc4.xlsx-S3_Summary_cis-eQTL-Supplementary_table_S3_Summary_of_cis-eQTL_results_related_to_Figures_2_4

Genes (48): CCL11, CCL2, CCL27, CCL3, CCL4, CCL5, CCL7, CD40LG, CLEC11A, CSF1, CSF3, CXCL1, CXCL10, CXCL12, CXCL8, CXCL9, FGF2, HGF, ICAM1, IFNG, IL10, IL12A, IL12B, IL13, IL16, IL17A, IL18, IL1A, IL1B, IL1RN, IL2, IL2RA, IL4, IL5, IL6, IL7, IL9, KITLG, LTA, MIF, NGF, PDGFB, SELE, SERPINE1, TNF, TNFSF10, VCAM1, VEGFA
Column: mmc13.xlsx-S12_Source_of_GX-Unnamed_1; mmc13.xlsx-S12_Source_of_GX-Unnamed_2

Paper: PMC11417323
